Paper: PMC9678488
Source: Rummagene, which extracts columns of genes from supplementary tables. Genes are given as human symbols even where the study used another organism, and not in the table's order.

Column: 6465760.f1.docx-0-Gene
Caption: Table S1 The correlation results found on drug IC50 and 10-PRGs signature. Table S2 Clinical information of TCGA and CGGA cohorts. Table S3 66 paraptosis-related genes. Figure S1 Prognostic assessment of 10-PRG signatures  Click here for additional data file
Genes (10): CASP9, CCR4, TNK2, RGR, HSPA5, DSTYK, CDKN3, LPAR1, PDCD6IP, CDK4

Column: 6465760.f1.docx-2-Genes
Genes (65): MAPK1, LCK, CFD, PI4KB, CCR4, TAAR5, LPAR1, ATP23, TNFRSF19, CASP7, RYR2, PDCD6IP, MYLK, ATF6, HACD2, AKT1, PRKAG3, PHB1, MAP2K2, CTDSP2, SSTR3, UBE2U, G6PC2, TAAR9, ITPR3, DSTYK, IGF1R, CASP4, EIF2S1, MAPK14, CASP9, MAPK8, CDKN3, SSTR5, PPP3CA, CASP3, PRKACG, MARK4, CSF1, RYR1, PLPP2, ERN1, NT5C, USP10, PRAG1, MKNK2, MCU, DDIT3, PDCD5, NFKB1, CAMK2B, HSPA5, RGR, PEBP1, ADGRG1, TP53, HSPB8, CDK4, GPR153, RNF181, INSRR, GPR15, XBP1, TNK2, UQCRC1
